Gene lists read by software from the paper's tables and supplementary files (Rummagene). Names were converted to human gene symbols, whatever the organism studied; row order is not kept.

Genes (7): ACAN, COL2A1, HES1, HEY1, LOXL2, NOTCH1, TCEAL1
Column: 12951_2025_3718_MOESM1_ESM.pdf-3-Target_antigen

Paper: PMC12514818
